Paper: PMC6844059
Gene lists read by software from the paper's tables and supplementary files (Rummagene). Names were converted to human gene symbols, whatever the organism studied; row order is not kept.

Column: 13072_2019_Article_311.nxml--Genes_CpG_sites
Caption: the past few years. In TNF-α-stimulated human keratinocytes, the expression levels of SIRT1, SIRT2, SIRT**3**  Studies reporting aberrant HATs/HDACs induced by CS in inflammationCBP/p300HDAC1HDAC2HDAC3HDAC4HDAC5HDAC6HDAC7HDAC8HDAC9HDAC10HDAC11SIRT1SIRT2SIRT3SIRT4SIRT5SIRT6SIRT7
Genes (6): TET1, TET2, JAK3, KRT1, RUNX3, DNMT1

Column: 13072_2019_Article_311.nxml--HATs_HDACs
Genes (18): HDAC4, SIRT3, HDAC1, HDAC11, SIRT2, SIRT1, HDAC8, HDAC10, SIRT5, SIRT4, HDAC7, HDAC3, HDAC2, HDAC6, HDAC9, HDAC5, SIRT6, SIRT7
